Paper: PMC11491172
Gene lists read by software from the paper's tables and supplementary files (Rummagene). Names were converted to human gene symbols, whatever the organism studied; row order is not kept.

Column: JIR2024-6595252.nxml-Table_1-Genes
Genes (12): VASH1, COL13A1, CBS, CTNNBIP1, MMP3, HSP90B1, SCD, TNFRSF1A, GAPDH, CD36, PIP5K1C, MYC
